Paper: PMC11387703
Gene lists read by software from the paper's tables and supplementary files (Rummagene). Names were converted to human gene symbols, whatever the organism studied; row order is not kept.

Column: mmc1.pdf-2-Unnamed_1
Genes (16): AHSA1, HSPA4, IFNG, IL10, IL18, IL22, IL4, IL6, NOS2, PTGES, SLC15A1, SLC1A1, SLC1A4, SLC3A1, TLR2, TLR4

Column: mmc1.pdf-3-Unnamed_1
Genes (20): ATP1A1, CALB1, FABP1, FABP2, FABP6, SLC2A1, SLC2A2, SLC2A5, SLC30A1, SLC34A2, SLC5A1, SLC5A9, SLC6A19, SLC7A1, SLC7A2, SLC7A5, SLC7A6, SLC7A7, SLC7A9, VDR

Column: mmc1.pdf-4-Unnamed_1
Genes (12): B2M, GAPDH, GPX7, GUSB, HIF1A, HMOX2, LBR, RPS7, SOD1, TBP, XDH, YWHAZ
